Paper: PMC8322075
Gene lists read by software from the paper's tables and supplementary files (Rummagene). Names were converted to human gene symbols, whatever the organism studied; row order is not kept.

Column: Table2.XLSX-Sheet1-Table_S2_Autophagy-related_gene
Caption: Click here for additional data file
Genes (210): AMBRA1, APOL1, ARNT, ARSA, ARSB, ATF4, ATF6, ATG10, ATG12, ATG16L1, ATG16L2, ATG2A, ATG2B, ATG3, ATG4A, ATG4B, ATG4C, ATG4D, ATG5, ATG7, ATG9A, ATG9B, ATIC, BAG1, BAG3, BAK1, BAX, BCL2, BCL2L1, BECN1, BID, BIRC5, BIRC6, BNIP1, BNIP3, BNIP3L, CALCOCO2, CAMKK2, CANX, CAPN1, CAPN10, CAPN2, CAPNS1, CASP1, CASP3, CASP4, CASP8, CCL2, CCR2, CD46, CDKN1A, CDKN1B, CDKN2A, CFLAR, CHMP2B, CHMP4B, CLN3, CTSB, CTSD, CX3CL1, CXCR4, DAPK1, DAPK2, DDIT3, DIRAS3, DLC1, DNAJB1, DNAJB9, DRAM1, EDEM1, EEF2, EEF2K, EGFR, EIF2AK2, EIF2AK3, EIF2S1, EIF4EBP1, EIF4G1, ERBB2, ERN1, FADD, FAS, FKBP1A, FKBP1B, FOS, FOXO1, FOXO3, GAA, GABARAP, GABARAPL1, GABARAPL2, GAPDH, GNAI3, GOPC, GRID1, GRID2, HDAC1, HDAC6, HGS, HIF1A, HSP90AB1, HSPA5, HSPA8, HSPB8, IFNG, IKBKB, IKBKE, IL24, IRGM, ITGA3, ITGA6, ITGB1, ITGB4, ITPR1, KIF5B, KLHL24, LAMP1, LAMP2, MAP1LC3A, MAP1LC3B, MAP1LC3C, MAP2K7, MAPK1, MAPK3, MAPK8, MAPK8IP1, MAPK9, MBTPS2, MLST8, MTMR14, MTOR, MYC, NAF1, NAMPT, NBR1, NCKAP1, NFE2L2, NFKB1, NKX2-3, NLRC4, NPC1, NRG1, NRG2, NRG3, P4HB, PARP1, PEA15, PELP1, PEX14, PEX3, PIK3C3, PIK3R4, PINK1, PPP1R15A, PRKAB1, PRKAR1A, PRKCD, PRKCQ, PTEN, PTK6, RAB11A, RAB1A, RAB24, RAB33B, RAB5A, RAB7A, RAC1, RAF1, RB1, RB1CC1, RELA, RGS19, RHEB, RPS6KB1, RPTOR, SAR1A, SERPINA1, SESN2, SH3GLB1, SIRT1, SIRT2, SPHK1, SPNS1, SQSTM1, ST13, STK11, TBK1, TM9SF1, TMEM74, TNFSF10, TP53, TP53INP2, TP63, TP73, TSC1, TSC2, TUSC1, ULK1, ULK2, ULK3, USP10, UVRAG, VAMP3, VAMP7, VEGFA, WDFY3, WDR45, WIPI1, WIPI2, ZFYVE1

Column: Table3.XLSX-Sheet1-Unnamed_1
Caption: Click here for additional data file
Genes (5): CD274, CTLA4, HAVCR2, LAG3, TIGIT
